Gene lists read by software from the paper's tables and supplementary files (Rummagene). Names were converted to human gene symbols, whatever the organism studied; row order is not kept.

Genes (51): ABCA7 AFF2 AR ARX ATN1 ATXN1 ATXN10 ATXN2 ATXN3 ATXN7 C9orf72 CACNA1A CACNA1C CNBP CSTB DAB1 DMPK FGF14 FMR1 FOXL2 FXN GIPC1 GLS HOXA13 HOXD13 HTT JPH3 LRP12 MARCHF6 NOP56 NOTCH2NLC PABPN1 PHOX2B PLIN4 PPP2R2B PRDM12 PRNP RAPGEF2 RFC1 RUNX2 SAMD12 SOX3 STARD7 TAF1 TBP TCF4 TNRC6A WDR7 XYLT1 YEATS2 ZIC2
Column: v1.xml-Table_3-Gene

Paper: PMC10806765
